Source: Rummagene, which extracts columns of genes from supplementary tables. Genes are given as human symbols even where the study used another organism, and not in the table's order.

Genes (28): ACTA2, ACTG2, ALOX15B, ATP1A2, CELSR3, CIT, CKS2, CNN1, DES, DPP4, DUSP1, FBLN1, FMOD, FOXF1, LMOD1, MYH11, MYLK, NEFH, OLFM4, P4HA1, PAGE4, PAK2, PCLAF, PCP4, PTGS2, PTTG1, SYNM, TK1
Column: CAS-116-2893-s001.pdf-8-Genes

Paper: PMC12485890
